Paper: PMC5857401
Gene lists read by software from the paper's tables and supplementary files (Rummagene). Names were converted to human gene symbols, whatever the organism studied; row order is not kept.

Column: v1.xml-Table_1-Gene
Genes (11): CX3CR1, IL6, CD163, CX3CL1, CD200R1, TLR4, CD68, IL4, CD200, NLRP3, GFAP
